Gene lists read by software from the paper's tables and supplementary files (Rummagene). Names were converted to human gene symbols, whatever the organism studied; row order is not kept.

Genes (67): ACSS1 ACSS2 ADH1A ADH1B ADH1C ADH4 ADH5 ADH6 ADH7 ADPGK AKR1A1 ALDH1B1 ALDH2 ALDH3A1 ALDH3A2 ALDH3B1 ALDH3B2 ALDH7A1 ALDH9A1 ALDOA ALDOB ALDOC BPGM DLAT DLD ENO1 ENO2 ENO3 ENO4 FBP1 FBP2 G6PC1 G6PC2 G6PC3 GALM GAPDH GAPDHS GCK GPI HK1 HK2 HK3 HKDC1 LDHA LDHAL6A LDHAL6B LDHB LDHC MINPP1 PCK1 PCK2 PDHA1 PDHA2 PDHB PFKL PFKM PFKP PGAM1 PGAM2 PGAM4 PGK1 PGK2 PGM1 PGM2 PKLR PKM TPI1
Column: 13020_2025_1174_MOESM1_ESM.xlsx-Sheet1-KEGG_Glycolysis_Genes

Paper: PMC12326723
